Paper: PMC4137408
Gene lists read by software from the paper's tables and supplementary files (Rummagene). Names were converted to human gene symbols, whatever the organism studied; row order is not kept.

Column: v1.xml-Table_1-Marker_chemokine
Genes (6): CCL13 CCL3 CCR2 CSF1 PECAM1 CD209
